Gene lists read by software from the paper's tables and supplementary files (Rummagene). Names were converted to human gene symbols, whatever the organism studied; row order is not kept.

Genes (6): HLA-A, HLA-B, HLA-C, HLA-DPB1, HLA-DQB1, HLA-DRB1
Column: v1.xml-Table_1-Locus; v1.xml-Table_2-MismatchedLocus

Paper: PMC5101019
